Source: Rummagene, which extracts columns of genes from supplementary tables. Genes are given as human symbols even where the study used another organism, and not in the table's order.

Genes (9): TLR9, TLR2, TICAM1, SOCS1, TLR5, NOD2, STAT3, NOD1, SIGIRR
Column: v1.xml-Table_1-DeficientImmune_molecule

Paper: PMC3428627
